Paper: PMC9331798
Gene lists read by software from the paper's tables and supplementary files (Rummagene). Names were converted to human gene symbols, whatever the organism studied; row order is not kept.

Column: 11658_2022_Article_365.nxml--Primers
Caption: Primary chondrocytes were cultured in six-well plates at a density of 4 × **1**  qPCR primer sequences for target geneTNF-αIL-6IL-1βADAMTS5MMP-3MMP-13TNFSF11PTHLHATG-5ATG-7Beclin-1LC-3GAPDH
Genes (7): MMP13, MMP3, GAPDH, ADAMTS5, TNFSF11, PTHLH, IL6
